Paper: PMC9612946 (part 3 of 11)
Gene lists read by software from the paper's tables and supplementary files (Rummagene). Names were converted to human gene symbols, whatever the organism studied; row order is not kept.

Column: Table_4.XLSX-ASD-related_risk-Unnamed_213
Caption: 2011; Werling et al., 2016. The genes in these gene sets are summarized in **Supplementary Table 4**  Click here for additional data file
Genes (6): MICAL2, GNA12, RAPGEFL1, CNGB3, EFCAB5, INTS6

Column: Table_4.XLSX-ASD-related_risk-Unnamed_214
Caption: 2011; Werling et al., 2016. The genes in these gene sets are summarized in **Supplementary Table 4**  Click here for additional data file
Genes (6): EIF2AK2, APOL3, IRF2BPL, CHRM1, CNR2, MTMR4

Column: Table_4.XLSX-ASD-related_risk-Unnamed_215
Caption: 2011; Werling et al., 2016. The genes in these gene sets are summarized in **Supplementary Table 4**  Click here for additional data file
Genes (6): ITGB3, TIMP1, TRIM37, ELAVL2, COL28A1, PNMA6A

Column: Table_4.XLSX-ASD-related_risk-Unnamed_216
Caption: 2011; Werling et al., 2016. The genes in these gene sets are summarized in **Supplementary Table 4**  Click here for additional data file
Genes (6): KALRN, ETFB, RFXANK, JMJD1C, CAMTA2, CPT2

Column: Table_4.XLSX-ASD-related_risk-Unnamed_217
Caption: 2011; Werling et al., 2016. The genes in these gene sets are summarized in **Supplementary Table 4**  Click here for additional data file
Genes (6): MED13, MYH9, PNMA6A, KAT2B, FAM168B, CRHR2

Column: Table_4.XLSX-ASD-related_risk-Unnamed_218
Caption: 2011; Werling et al., 2016. The genes in these gene sets are summarized in **Supplementary Table 4**  Click here for additional data file
Genes (6): NECAB3, ABCA1, ZBED11, KAT6A, HDAC5, CSNK1D

Column: Table_4.XLSX-ASD-related_risk-Unnamed_219
Caption: 2011; Werling et al., 2016. The genes in these gene sets are summarized in **Supplementary Table 4**  Click here for additional data file
Genes (6): RNF123, RHOBTB3, FAM8A1, CSNK1E, ALDOC, KATNAL2

Column: Table_4.XLSX-ASD-related_risk-Unnamed_220
Caption: 2011; Werling et al., 2016. The genes in these gene sets are summarized in **Supplementary Table 4**  Click here for additional data file
Genes (6): STK3, CTNND2, PHF12, KCNJ10, FBXW11, ADPRHL1

Column: Table_4.XLSX-ASD-related_risk-Unnamed_221
Caption: 2011; Werling et al., 2016. The genes in these gene sets are summarized in **Supplementary Table 4**  Click here for additional data file
Genes (6): TBC1D9, FCRL6, KCNMA1, CUL3, DNAJC27, CCNK

Column: Table_4.XLSX-ASD-related_risk-Unnamed_222
Caption: 2011; Werling et al., 2016. The genes in these gene sets are summarized in **Supplementary Table 4**  Click here for additional data file
Genes (6): CPE, CUL7, MLIP, SOX2, KCNQ2, FER1L5

Column: Table_4.XLSX-ASD-related_risk-Unnamed_223
Caption: 2011; Werling et al., 2016. The genes in these gene sets are summarized in **Supplementary Table 4**  Click here for additional data file
Genes (6): SNAP23, CUX1, KCNQ3, CLCN3, ADCY1, FLG

Column: Table_4.XLSX-ASD-related_risk-Unnamed_224
Caption: 2011; Werling et al., 2016. The genes in these gene sets are summarized in **Supplementary Table 4**  Click here for additional data file
Genes (6): KCTD13, FREM3, SRPRA, TRIM2, CX3CR1, PIR

Column: Table_4.XLSX-ASD-related_risk-Unnamed_225
Caption: 2011; Werling et al., 2016. The genes in these gene sets are summarized in **Supplementary Table 4**  Click here for additional data file
Genes (6): GALNT18, KDM4B, FHL2, CYLC2, RAPGEF2, CPNE3

Column: Table_4.XLSX-ASD-related_risk-Unnamed_226
Caption: 2011; Werling et al., 2016. The genes in these gene sets are summarized in **Supplementary Table 4**  Click here for additional data file
Genes (6): SP110, DAB1, PPARGC1A, ERLEC1, GOLGA5, KDM5B

Column: Table_4.XLSX-ASD-related_risk-Unnamed_227
Caption: 2011; Werling et al., 2016. The genes in these gene sets are summarized in **Supplementary Table 4**  Click here for additional data file
Genes (6): B3GAT1, KDM5C, ZFP36L1, SLC16A14, DAGLA, GRAMD2A

Column: Table_4.XLSX-ASD-related_risk-Unnamed_228
Caption: 2011; Werling et al., 2016. The genes in these gene sets are summarized in **Supplementary Table 4**  Click here for additional data file
Genes (6): ITGB5, KDM6B, CADPS, HECTD1, ATG2A, DAPK1

Column: Table_4.XLSX-ASD-related_risk-Unnamed_229
Caption: 2011; Werling et al., 2016. The genes in these gene sets are summarized in **Supplementary Table 4**  Click here for additional data file
Genes (6): PLAAT4, KHDRBS2, NRXN2, HOXD1, HAPLN4, DAPP1

Column: Table_4.XLSX-ASD-related_risk-Unnamed_230
Caption: 2011; Werling et al., 2016. The genes in these gene sets are summarized in **Supplementary Table 4**  Click here for additional data file
Genes (6): TRIM3, IFI30, GFAP, DCTN5, SUGP1, KIAA1586

Column: Table_4.XLSX-ASD-related_risk-Unnamed_231
Caption: 2011; Werling et al., 2016. The genes in these gene sets are summarized in **Supplementary Table 4**  Click here for additional data file
Genes (6): BGN, ACTR1B, DCUN1D1, NEXMIF, IFI44L, ARHGEF17

Column: Table_4.XLSX-ASD-related_risk-Unnamed_232
Caption: 2011; Werling et al., 2016. The genes in these gene sets are summarized in **Supplementary Table 4**  Click here for additional data file
Genes (6): KIRREL3, TRAPPC14, IFNA10, EIF4G2, EMP1, DDC

Column: Table_4.XLSX-ASD-related_risk-Unnamed_233
Caption: 2011; Werling et al., 2016. The genes in these gene sets are summarized in **Supplementary Table 4**  Click here for additional data file
Genes (6): APPL2, CDK5, HIPK3, IFT88, KMT2A, DDX11

Column: Table_4.XLSX-ASD-related_risk-Unnamed_234
Caption: 2011; Werling et al., 2016. The genes in these gene sets are summarized in **Supplementary Table 4**  Click here for additional data file
Genes (6): TRAF3IP2, SLC1A2, DENR, IL17RA, KMT2C, KCNS2

Column: Table_4.XLSX-ASD-related_risk-Unnamed_235
Caption: 2011; Werling et al., 2016. The genes in these gene sets are summarized in **Supplementary Table 4**  Click here for additional data file
Genes (6): CACNG2, MADD, DGKK, IL3, LY96, KMT2E

Column: Table_4.XLSX-ASD-related_risk-Unnamed_236
Caption: 2011; Werling et al., 2016. The genes in these gene sets are summarized in **Supplementary Table 4**  Click here for additional data file
Genes (6): PCSK1, PITPNM1, ADGRG1, DIP2A, JAKMIP1, KRR1

Column: Table_4.XLSX-ASD-related_risk-Unnamed_237
Caption: 2011; Werling et al., 2016. The genes in these gene sets are summarized in **Supplementary Table 4**  Click here for additional data file
Genes (6): LAMA1, NUP98, SEMA4B, SLC38A1, DIP2C, KIAA0232

Column: Table_4.XLSX-ASD-related_risk-Unnamed_238
Caption: 2011; Werling et al., 2016. The genes in these gene sets are summarized in **Supplementary Table 4**  Click here for additional data file
Genes (6): PTPN5, DLG1, CDK5R2, LYN, LAMB1, CEP295

Column: Table_4.XLSX-ASD-related_risk-Unnamed_239
Caption: 2011; Werling et al., 2016. The genes in these gene sets are summarized in **Supplementary Table 4**  Click here for additional data file
Genes (6): USP3, KIR2DL2, DLGAP1, CAMKK2, LEP, NUAK1

Column: Table_4.XLSX-ASD-related_risk-Unnamed_240
Caption: 2011; Werling et al., 2016. The genes in these gene sets are summarized in **Supplementary Table 4**  Click here for additional data file
Genes (6): ATP5F1B, LMX1B, DLGAP2, KLB, GATAD2A, ATP2B3

Column: Table_4.XLSX-ASD-related_risk-Unnamed_241
Caption: 2011; Werling et al., 2016. The genes in these gene sets are summarized in **Supplementary Table 4**  Click here for additional data file
Genes (6): DLX1, FYN, YARS1, KLHDC10, CUX2, LRBA

Column: Table_4.XLSX-ASD-related_risk-Unnamed_242
Caption: 2011; Werling et al., 2016. The genes in these gene sets are summarized in **Supplementary Table 4**  Click here for additional data file
Genes (6): KMT2A, CAMKV, DLX2, GPT2, LRFN5, CAND1

Column: Table_4.XLSX-ASD-related_risk-Unnamed_243
Caption: 2011; Werling et al., 2016. The genes in these gene sets are summarized in **Supplementary Table 4**  Click here for additional data file
Genes (6): DLX6, LRP2, CIB1, CHD4, LARP4B, TBC1D25

Column: Table_4.XLSX-ASD-related_risk-Unnamed_244
Caption: 2011; Werling et al., 2016. The genes in these gene sets are summarized in **Supplementary Table 4**  Click here for additional data file
Genes (6): LRRC1, LRRFIP1, UBL4A, BLTP3B, DMXL2, BCCIP

Column: Table_4.XLSX-ASD-related_risk-Unnamed_245
Caption: 2011; Werling et al., 2016. The genes in these gene sets are summarized in **Supplementary Table 4**  Click here for additional data file
Genes (6): LTN1, TMEM268, CTSH, USP5, DNAH10, LZTR1

Column: Table_4.XLSX-ASD-related_risk-Unnamed_246
Caption: 2011; Werling et al., 2016. The genes in these gene sets are summarized in **Supplementary Table 4**  Click here for additional data file
Genes (6): C2CD2L, MAP3K14, DNAH17, ATN1, RUFY3, LZTS2

Column: Table_4.XLSX-ASD-related_risk-Unnamed_247
Caption: 2011; Werling et al., 2016. The genes in these gene sets are summarized in **Supplementary Table 4**  Click here for additional data file
Genes (6): MACROD2, SASH1, MEGF6, CAPRIN2, DNAH3, EMP3

Column: Table_4.XLSX-ASD-related_risk-Unnamed_248
Caption: 2011; Werling et al., 2016. The genes in these gene sets are summarized in **Supplementary Table 4**  Click here for additional data file
Genes (6): NINJ1, MEMO1, SOBP, MAGEL2, CDR2, DNAJC19

Column: Table_4.XLSX-ASD-related_risk-Unnamed_249
Caption: 2011; Werling et al., 2016. The genes in these gene sets are summarized in **Supplementary Table 4**  Click here for additional data file
Genes (6): MAOA, NOMO1, CUL9, SLC33A2, DNER, TRIOBP

Column: Table_4.XLSX-ASD-related_risk-Unnamed_250
Caption: 2011; Werling et al., 2016. The genes in these gene sets are summarized in **Supplementary Table 4**  Click here for additional data file
Genes (6): MAPK3, ABCG4, MLANA, NES, PDE8B, DNM1L

Column: Table_4.XLSX-ASD-related_risk-Unnamed_251
Caption: 2011; Werling et al., 2016. The genes in these gene sets are summarized in **Supplementary Table 4**  Click here for additional data file
Genes (6): DNMT3A, WWC1, ZNF25, WASF2, MORC3, MARK1

Column: Table_4.XLSX-ASD-related_risk-Unnamed_252
Caption: 2011; Werling et al., 2016. The genes in these gene sets are summarized in **Supplementary Table 4**  Click here for additional data file
Genes (6): DOCK1, MBD1, MOV10, AK2, HMGXB3, LDB2

Column: Table_4.XLSX-ASD-related_risk-Unnamed_253
Caption: 2011; Werling et al., 2016. The genes in these gene sets are summarized in **Supplementary Table 4**  Click here for additional data file
Genes (6): MUC21, PALLD, UNC5A, MBD3, RETREG2, DOCK4

Column: Table_4.XLSX-ASD-related_risk-Unnamed_254
Caption: 2011; Werling et al., 2016. The genes in these gene sets are summarized in **Supplementary Table 4**  Click here for additional data file
Genes (6): DOCK8, MYH2, H2AJ, MBD4, PLXNA1, MTMR7

Column: Table_4.XLSX-ASD-related_risk-Unnamed_255
Caption: 2011; Werling et al., 2016. The genes in these gene sets are summarized in **Supplementary Table 4**  Click here for additional data file
Genes (6): NACC1, SCAP, MBD5, DPP10, ATL1, PRDX1

Column: Table_4.XLSX-ASD-related_risk-Unnamed_256
Caption: 2011; Werling et al., 2016. The genes in these gene sets are summarized in **Supplementary Table 4**  Click here for additional data file
Genes (6): EIF4G1, MCM4, HERC1, NAPRT, DPP4, SLC7A2

Column: Table_4.XLSX-ASD-related_risk-Unnamed_257
Caption: 2011; Werling et al., 2016. The genes in these gene sets are summarized in **Supplementary Table 4**  Click here for additional data file
Genes (6): NDST4, DPYD, MCPH1, NFKB1, MEN1, SLC4A3

Column: Table_4.XLSX-ASD-related_risk-Unnamed_258
Caption: 2011; Werling et al., 2016. The genes in these gene sets are summarized in **Supplementary Table 4**  Click here for additional data file
Genes (6): RPL18, NEDD9, MDGA2, DPYSL2, PIKFYVE, GRSF1

Column: Table_4.XLSX-ASD-related_risk-Unnamed_259
Caption: 2011; Werling et al., 2016. The genes in these gene sets are summarized in **Supplementary Table 4**  Click here for additional data file
Genes (6): NFE2L3, DECR1, MECP2, DPYSL3, ARHGEF11, APC2

Column: Table_4.XLSX-ASD-related_risk-Unnamed_260
Caption: 2011; Werling et al., 2016. The genes in these gene sets are summarized in **Supplementary Table 4**  Click here for additional data file
Genes (6): MED13L, OTUB1, SPTBN1, NFKBIL1, DRD1, LAP3

Column: Table_4.XLSX-ASD-related_risk-Unnamed_261
Caption: 2011; Werling et al., 2016. The genes in these gene sets are summarized in **Supplementary Table 4**  Click here for additional data file
Genes (6): FGR, MPHOSPH8, MEF2C, DRD2, HDLBP, NIN

Column: Table_4.XLSX-ASD-related_risk-Unnamed_262
Caption: 2011; Werling et al., 2016. The genes in these gene sets are summarized in **Supplementary Table 4**  Click here for additional data file
Genes (6): STK25, MET, CEND1, NINL, CHPT1, DSCAM

Column: Table_4.XLSX-ASD-related_risk-Unnamed_263
Caption: 2011; Werling et al., 2016. The genes in these gene sets are summarized in **Supplementary Table 4**  Click here for additional data file
Genes (6): OGDHL, MFRP, BIRC6, STOX1, NMT1, DST

Column: Table_4.XLSX-ASD-related_risk-Unnamed_264
Caption: 2011; Werling et al., 2016. The genes in these gene sets are summarized in **Supplementary Table 4**  Click here for additional data file
Genes (6): MIB1, NUDT17, AAK1, HADHB, PPP1R7, DUSP15

Column: Table_4.XLSX-ASD-related_risk-Unnamed_265
Caption: 2011; Werling et al., 2016. The genes in these gene sets are summarized in **Supplementary Table 4**  Click here for additional data file
Genes (6): MRTFB, MKX, TRAK2, NXPE4, ALDH1L1, DVL1

Column: Table_4.XLSX-ASD-related_risk-Unnamed_266
Caption: 2011; Werling et al., 2016. The genes in these gene sets are summarized in **Supplementary Table 4**  Click here for additional data file
Genes (6): LRP10, EPHA4, NPTN, OLFM3, MNT, DVL3

Column: Table_4.XLSX-ASD-related_risk-Unnamed_267
Caption: 2011; Werling et al., 2016. The genes in these gene sets are summarized in **Supplementary Table 4**  Click here for additional data file
Genes (5): CHD5, SLC9A6, ZFP36, OR2T10, DYDC1

Column: Table_4.XLSX-ASD-related_risk-Unnamed_268
Caption: 2011; Werling et al., 2016. The genes in these gene sets are summarized in **Supplementary Table 4**  Click here for additional data file
Genes (6): ASH1L, DYDC2, TAGLN2, OR4C11, MSR1, NDRG4

Column: Table_4.XLSX-ASD-related_risk-Unnamed_269
Caption: 2011; Werling et al., 2016. The genes in these gene sets are summarized in **Supplementary Table 4**  Click here for additional data file
Genes (6): DLGAP3, MTF1, EFR3A, LRIG1, OR52M1, NSF

Column: Table_4.XLSX-ASD-related_risk-Unnamed_270
Caption: 2011; Werling et al., 2016. The genes in these gene sets are summarized in **Supplementary Table 4**  Click here for additional data file
Genes (6): ABCF2, NTRK2, ARHGEF2, MTHFR, P2RX5, EGR2

Column: Table_4.XLSX-ASD-related_risk-Unnamed_271
Caption: 2011; Werling et al., 2016. The genes in these gene sets are summarized in **Supplementary Table 4**  Click here for additional data file
Genes (6): PARD3B, MEF2D, MTOR, ENTREP1, C11orf87, EIF3G

Column: Table_4.XLSX-ASD-related_risk-Unnamed_272
Caption: 2011; Werling et al., 2016. The genes in these gene sets are summarized in **Supplementary Table 4**  Click here for additional data file
Genes (6): DNAJC6, EIF4E, PAX5, AP2M1, PPP1R14B, MYH4

Column: Table_4.XLSX-ASD-related_risk-Unnamed_273
Caption: 2011; Werling et al., 2016. The genes in these gene sets are summarized in **Supplementary Table 4**  Click here for additional data file
Genes (6): MYO16, KIF21B, EPB41L1, PCDHA13, MGST1, EIF4EBP2

Column: Table_4.XLSX-ASD-related_risk-Unnamed_274
Caption: 2011; Werling et al., 2016. The genes in these gene sets are summarized in **Supplementary Table 4**  Click here for additional data file
Genes (6): RPRML, KLF15, ELAVL2, MYO9B, PCOLCE, MAP7D1

Column: Table_4.XLSX-ASD-related_risk-Unnamed_275
Caption: 2011; Werling et al., 2016. The genes in these gene sets are summarized in **Supplementary Table 4**  Click here for additional data file
Genes (6): RNF26, VANGL2, PCSK2, ELAVL3, SIPA1L2, MYT1L

Column: Table_4.XLSX-ASD-related_risk-Unnamed_276
Caption: 2011; Werling et al., 2016. The genes in these gene sets are summarized in **Supplementary Table 4**  Click here for additional data file
Genes (6): AKT3, PHKG2, CD151, NAA15, EML1, PER2

Column: Table_4.XLSX-ASD-related_risk-Unnamed_277
Caption: 2011; Werling et al., 2016. The genes in these gene sets are summarized in **Supplementary Table 4**  Click here for additional data file
Genes (6): RHPN2, SNCB, IPO13, PFKFB2, EN2, NAALADL2

Column: Table_4.XLSX-ASD-related_risk-Unnamed_278
Caption: 2011; Werling et al., 2016. The genes in these gene sets are summarized in **Supplementary Table 4**  Click here for additional data file
Genes (6): PRRC2C, EP400, NAV2, SUCLG2, CADPS2, PFKL

Column: Table_4.XLSX-ASD-related_risk-Unnamed_279
Caption: 2011; Werling et al., 2016. The genes in these gene sets are summarized in **Supplementary Table 4**  Click here for additional data file
Genes (6): EPC2, NBEA, ARID1A, PLCD4, ORC5, HLA-A

Column: Table_4.XLSX-ASD-related_risk-Unnamed_280
Caption: 2011; Werling et al., 2016. The genes in these gene sets are summarized in **Supplementary Table 4**  Click here for additional data file
Genes (6): EPHA6, SLC8A2, GNAI2, PRKAG2, NCKAP1, PLEKHO1

Column: Table_4.XLSX-ASD-related_risk-Unnamed_281
Caption: 2011; Werling et al., 2016. The genes in these gene sets are summarized in **Supplementary Table 4**  Click here for additional data file
Genes (6): ACTL6A, EPHB2, POLRMT, CAMSAP2, THY1, NCKAP5

Column: Table_4.XLSX-ASD-related_risk-Unnamed_282
Caption: 2011; Werling et al., 2016. The genes in these gene sets are summarized in **Supplementary Table 4**  Click here for additional data file
Genes (6): NSMCE3, SGIP1, ATP6V1B2, PRSS38, IGFBP7, EPHB6

Column: Table_4.XLSX-ASD-related_risk-Unnamed_283
Caption: 2011; Werling et al., 2016. The genes in these gene sets are summarized in **Supplementary Table 4**  Click here for additional data file
Genes (6): EPPK1, PSD3, NDUFA5, ACTL6B, SRGN, FOXO3

Column: Table_4.XLSX-ASD-related_risk-Unnamed_284
Caption: 2011; Werling et al., 2016. The genes in these gene sets are summarized in **Supplementary Table 4**  Click here for additional data file
Genes (6): SMAP2, TMT1A, PSMD12, EPS8, IRF2BPL, NEO1

Column: Table_4.XLSX-ASD-related_risk-Unnamed_285
Caption: 2011; Werling et al., 2016. The genes in these gene sets are summarized in **Supplementary Table 4**  Click here for additional data file
Genes (6): GPAM, SYNGR1, PTPN13, ERBB4, NF1, LIX1

Column: Table_4.XLSX-ASD-related_risk-Unnamed_286
Caption: 2011; Werling et al., 2016. The genes in these gene sets are summarized in **Supplementary Table 4**  Click here for additional data file
Genes (6): IQSEC3, NFIA, EMSY, RAB2A, TRO, ZNF423

Column: Table_4.XLSX-ASD-related_risk-Unnamed_287
Caption: 2011; Werling et al., 2016. The genes in these gene sets are summarized in **Supplementary Table 4**  Click here for additional data file
Genes (6): ERBIN, GFRA2, NFIX, RAD21L1, EGR1, RPN2

Column: Table_4.XLSX-ASD-related_risk-Unnamed_288
Caption: 2011; Werling et al., 2016. The genes in these gene sets are summarized in **Supplementary Table 4**  Click here for additional data file
Genes (6): ERG, RCBTB1, PTK2B, TMX1, CAMK2G, NINL

Column: Table_4.XLSX-ASD-related_risk-Unnamed_289
Caption: 2011; Werling et al., 2016. The genes in these gene sets are summarized in **Supplementary Table 4**  Click here for additional data file
Genes (6): ERMN, NIPBL, MERTK, PFKP, REXO1, MAPK8IP1

Column: Table_4.XLSX-ASD-related_risk-Unnamed_290
Caption: 2011; Werling et al., 2016. The genes in these gene sets are summarized in **Supplementary Table 4**  Click here for additional data file
Genes (6): RIPPLY1, GPI, ESRRB, ZMIZ2, OAF, NLGN1

Column: Table_4.XLSX-ASD-related_risk-Unnamed_291
Caption: 2011; Werling et al., 2016. The genes in these gene sets are summarized in **Supplementary Table 4**  Click here for additional data file
Genes (6): DSE, KRT222, RNF146, CIT, NLGN3, ETFB

Column: Table_4.XLSX-ASD-related_risk-Unnamed_292
Caption: 2011; Werling et al., 2016. The genes in these gene sets are summarized in **Supplementary Table 4**  Click here for additional data file
Genes (6): RNF213, F13A1, MED13L, NLGN4X, SHMT2, MPP1

Column: Table_4.XLSX-ASD-related_risk-Unnamed_293
Caption: 2011; Werling et al., 2016. The genes in these gene sets are summarized in **Supplementary Table 4**  Click here for additional data file
Genes (6): NLGN4Y, ARHGEF6, GABBR2, KCNIP4, RPAP1, LRP1

Column: Table_4.XLSX-ASD-related_risk-Unnamed_294
Caption: 2011; Werling et al., 2016. The genes in these gene sets are summarized in **Supplementary Table 4**  Click here for additional data file
Genes (6): GRIN1, NPAS2, NOS2, PLP1, RPS6KA3, SCRG1

Column: Table_4.XLSX-ASD-related_risk-Unnamed_295
Caption: 2011; Werling et al., 2016. The genes in these gene sets are summarized in **Supplementary Table 4**  Click here for additional data file
Genes (6): TGM2, IDH3G, PREX1, NR2F1, HCN1, RUNDC1

Column: Table_4.XLSX-ASD-related_risk-Unnamed_296
Caption: 2011; Werling et al., 2016. The genes in these gene sets are summarized in **Supplementary Table 4**  Click here for additional data file
Genes (6): NR3C2, SLC12A5, NPM2, IQSEC2, FBXO8, RUNDC3B

Column: Table_4.XLSX-ASD-related_risk-Unnamed_297
Caption: 2011; Werling et al., 2016. The genes in these gene sets are summarized in **Supplementary Table 4**  Click here for additional data file
Genes (6): S100G, KCNMA1, PTPRN, CHD6, NRCAM, DEPP1

Column: Table_4.XLSX-ASD-related_risk-Unnamed_298
Caption: 2011; Werling et al., 2016. The genes in these gene sets are summarized in **Supplementary Table 4**  Click here for additional data file
Genes (6): KCNQ2, NRP2, SCAMP2, IQSEC2, GOT2, SAT1

Column: Table_4.XLSX-ASD-related_risk-Unnamed_299
Caption: 2011; Werling et al., 2016. The genes in these gene sets are summarized in **Supplementary Table 4**  Click here for additional data file
Genes (6): NRXN1, ALDH9A1, PTPN3, USP22, SCNN1D, MACROD2

Column: Table_4.XLSX-ASD-related_risk-Unnamed_300
Caption: 2011; Werling et al., 2016. The genes in these gene sets are summarized in **Supplementary Table 4**  Click here for additional data file
Genes (6): NFYC, MED12, CDH5, USP9X, NRXN2, SCP2

Column: Table_4.XLSX-ASD-related_risk-Unnamed_301
Caption: 2011; Werling et al., 2016. The genes in these gene sets are summarized in **Supplementary Table 4**  Click here for additional data file
Genes (6): VDAC3, GRM4, SEC61A1, NRXN3, FBN1, ENTR1

Column: Table_4.XLSX-ASD-related_risk-Unnamed_302
Caption: 2011; Werling et al., 2016. The genes in these gene sets are summarized in **Supplementary Table 4**  Click here for additional data file
Genes (6): ATXN1, PON2, SH2B1, ABTB1, NSD1, FRMPD4

Column: Table_4.XLSX-ASD-related_risk-Unnamed_303
Caption: 2011; Werling et al., 2016. The genes in these gene sets are summarized in **Supplementary Table 4**  Click here for additional data file
Genes (6): CYB5B, ELOVL4, SLC25A23, NTNG1, SIK3, GLRA2

Column: Table_4.XLSX-ASD-related_risk-Unnamed_304
Caption: 2011; Werling et al., 2016. The genes in these gene sets are summarized in **Supplementary Table 4**  Click here for additional data file
Genes (6): NTRK1, SLC25A39, FXYD5, CKMT1B, HSD11B1, EML2

Column: Table_4.XLSX-ASD-related_risk-Unnamed_305
Caption: 2011; Werling et al., 2016. The genes in these gene sets are summarized in **Supplementary Table 4**  Click here for additional data file
Genes (6): HUWE1, MAP3K9, SLC25A6, PDK4, MMP24, NTRK3

Column: Table_4.XLSX-ASD-related_risk-Unnamed_306
Caption: 2011; Werling et al., 2016. The genes in these gene sets are summarized in **Supplementary Table 4**  Click here for additional data file
Genes (6): KDM5C, NPC2, SLC38A3, IL1RAPL1, NUAK1, PLPP7

Column: Table_4.XLSX-ASD-related_risk-Unnamed_307
Caption: 2011; Werling et al., 2016. The genes in these gene sets are summarized in **Supplementary Table 4**  Click here for additional data file
Genes (6): KLC1, IMMP2L, DPP6, SLC6A8, NUP133, TRIP6

Column: Table_4.XLSX-ASD-related_risk-Unnamed_308
Caption: 2011; Werling et al., 2016. The genes in these gene sets are summarized in **Supplementary Table 4**  Click here for additional data file
Genes (6): NXPH1, ITGB3, PRSS3, NQO1, THRA, SLC7A7

Column: Table_4.XLSX-ASD-related_risk-Unnamed_309
Caption: 2011; Werling et al., 2016. The genes in these gene sets are summarized in **Supplementary Table 4**  Click here for additional data file
Genes (6): TGFBR2, KCNQ3, NCALD, SMAP2, OCRL, PRR12

Column: Table_4.XLSX-ASD-related_risk-Unnamed_310
Caption: 2011; Werling et al., 2016. The genes in these gene sets are summarized in **Supplementary Table 4**  Click here for additional data file
Genes (6): F8A1, CIMAP1D, SORBS1, MBD5, PRKCG, FERMT2

Column: Table_4.XLSX-ASD-related_risk-Unnamed_311
Caption: 2011; Werling et al., 2016. The genes in these gene sets are summarized in **Supplementary Table 4**  Click here for additional data file
Genes (6): DCAF12, OPHN1, AHDC1, HK1, SPATA13, NF1

Column: Table_4.XLSX-ASD-related_risk-Unnamed_312
Caption: 2011; Werling et al., 2016. The genes in these gene sets are summarized in **Supplementary Table 4**  Click here for additional data file
Genes (6): OR1C1, AKR1C3, NIPA1, AP2A2, HIVEP3, SPDYC

Column: Table_4.XLSX-ASD-related_risk-Unnamed_313
Caption: 2011; Werling et al., 2016. The genes in these gene sets are summarized in **Supplementary Table 4**  Click here for additional data file
Genes (6): OR2M4, SPINK5, KIAA0232, NIPA2, FBXL16, LRP4

Column: Table_4.XLSX-ASD-related_risk-Unnamed_314
Caption: 2011; Werling et al., 2016. The genes in these gene sets are summarized in **Supplementary Table 4**  Click here for additional data file
Genes (6): AXL, SCN1B, MACF1, MBOAT7, STAM, OR2T10

Column: Table_4.XLSX-ASD-related_risk-Unnamed_315
Caption: 2011; Werling et al., 2016. The genes in these gene sets are summarized in **Supplementary Table 4**  Click here for additional data file
Genes (6): SMARCA4, STARD10, SLC22A17, CMTM3, MECP2, OR52M1

Column: Table_4.XLSX-ASD-related_risk-Unnamed_316
Caption: 2011; Werling et al., 2016. The genes in these gene sets are summarized in **Supplementary Table 4**  Click here for additional data file
Genes (6): OTX1, PRDX6, KDM4B, NLGN4X, SUCLG2, PAM

Column: Table_4.XLSX-ASD-related_risk-Unnamed_317
Caption: 2011; Werling et al., 2016. The genes in these gene sets are summarized in **Supplementary Table 4**  Click here for additional data file
Genes (6): TBC1D23, NR2F1, OXT, AKAP9, HLA-E, CKMT1A

Column: Table_4.XLSX-ASD-related_risk-Unnamed_318
Caption: 2011; Werling et al., 2016. The genes in these gene sets are summarized in **Supplementary Table 4**  Click here for additional data file
Genes (6): BIN1, GNAZ, RPS15A, OXTR, THAP5, TERF2

Column: Table_4.XLSX-ASD-related_risk-Unnamed_319
Caption: 2011; Werling et al., 2016. The genes in these gene sets are summarized in **Supplementary Table 4**  Click here for additional data file
Genes (6): CBS, DOCK4, DBI, THSD7A, P2RX5, VPS33B

Column: Table_4.XLSX-ASD-related_risk-Unnamed_320
Caption: 2011; Werling et al., 2016. The genes in these gene sets are summarized in **Supplementary Table 4**  Click here for additional data file
Genes (6): TM4SF19, P4HA2, FGFBP3, CHN1, IL17RB, MCF2

Column: Table_4.XLSX-ASD-related_risk-Unnamed_321
Caption: 2011; Werling et al., 2016. The genes in these gene sets are summarized in **Supplementary Table 4**  Click here for additional data file
Genes (6): SERF2, PACS1, TMOD2, TNFRSF8, FOXP1, PTPRT

Column: Table_4.XLSX-ASD-related_risk-Unnamed_322
Caption: 2011; Werling et al., 2016. The genes in these gene sets are summarized in **Supplementary Table 4**  Click here for additional data file
Genes (6): SYP, FOXP2, KANK1, PAH, TOR1AIP2, TTBK2

Column: Table_4.XLSX-ASD-related_risk-Unnamed_323
Caption: 2011; Werling et al., 2016. The genes in these gene sets are summarized in **Supplementary Table 4**  Click here for additional data file
Genes (6): PARD3B, SEC14L1, GATM, SV2B, SORBS3, TPTE
